Paper: PMC11480016
Source: Rummagene, which extracts columns of genes from supplementary tables. Genes are given as human symbols even where the study used another organism, and not in the table's order.

Column: Table1.XLSX-Table_S2-Table_S2_The_gene_sets_that_represent_different_biological_processes_pathways_or_phenotypic_features
Genes (12): CD2, CD247, CD28, CD3D, CD3E, CD3G, CD8A, ICAM1, ITGAL, ITGB2, PTPRC, THY1

Column: Table1.XLSX-Table_S2-Unnamed_2
Genes (107): ACTRT3, ADH5, ALX1, APLP1, ARMC9, ARMCX2, ASCC3, ATP11C, BBS9, BCKDHB, BMPR1A, BOD1, C14orf119, CCL26, CDC123, CDH6, CENPH, CENPI, CPSF3, DACT1, DCUN1D5, DDX1, DHX15, DIAPH3, DIMT1, DLGAP5, DNMT3B, DPH3, DTD1, EIF2AK4, EIF2B3, ERCC2, FANCB, FGF2, FST, FZD2, GBE1, GDF3, GNL2, GPR176, GPX8, HAS2, HAT1, HAUS1, HAUS6, HDAC2, HDX, HESX1, HMGA2, HTR7, IARS1, ICMT, IGF2BP1, INHBE, IPO5, KIF20A, KIF7, LIN28B, MED20, MIS18A, MMADHC, MRPL3, MSH6, MTHFD1L, MTHFD2, MTREX, MYCN, NMNAT2, NREP, ORC1, OSTC, PAICS, PDHB, PFAS, PLAA, PLRG1, RAB3B, RAD1, RARS1, RARS2, RIOK2, ROR1, RPF2, RRAS2, RTRAF, SAMM50, SEC11A, SIRAL1, SLC24A1, SLC25A3, SNRPD3, SNX8, SOHLH2, TBC1D16, TBCE, TET1, TEX10, TM2D2, TRIM24, TRNT1, TRPC4, UBE2K, UGGT2, UTP6, XPOT, XRCC5, XXYLT1
